Paper: PMC9720321
Gene lists read by software from the paper's tables and supplementary files (Rummagene). Names were converted to human gene symbols, whatever the organism studied; row order is not kept.

Column: Table_1.xlsx-Sheet1-Name
Caption: GUCA2A (P = 3.48E-05). The overall results of the RRA analysis are listed in **Supplementary Table 1**  Click here for additional data file
Genes (141): OSMR, PRAC1, PTGS2, CD55, ABCG2, MS4A8, SERPINA3, IL13RA2, FGFR2, VIPR1, MEP1B, CXCL13, AQP8, IL33, HMGCS2, CLCA1, ACADS, PBLD, C4BPA, CD79A, SERPINB4, PLAU, ANPEP, EVI2B, TNIP3, SLC7A11, MMP7, SULT1A2, TRHDE, SERPINB3, MMP12, PIM2, CDH3, TGFBI, SLC39A5, CXCL1, CALCRL, SLC2A3, CTHRC1, ANXA1, KYNU, PCK2, MS4A1, CNTN3, CHI3L2, GPR183, LY96, SELENBP1, ASPHD2, DHRS11, SLC17A4, ZG16, CYP4F12, PNLIPRP2, CYP2B6, PCK1, PHLPP2, ACSF2, KLK10, C4BPB, S100A12, SLC25A34, SLC6A14, MTMR11, DDC, EBF1, LAX1, TMT1B, CD38, CTSK, SAA1, CXCL6, MYO1A, GREM1, CD27, IKBIP, MMP3, COL4A1, SELL, TNC, PI3, GJA1, GZMK, HSPA13, SERPINB7, MMP9, ME1, COL6A3, B4GALNT2, CHP2, DUOXA2, TIMP1, S100A8, PCOLCE, GBA3, GUCA2A, BANK1, VNN2, MMP1, CLDN8, ZFPM2, MAOA, CD180, PROK2, ENTPD1, HSD3B2, ADH1C, CA1, CHI3L1, MT1M, PHLDA1, CWH43, SLC51B, PRAP1, CCL21, PDZK1IP1, AIFM3, PRRX1, SRD5A3, MZB1, ADIRF, DKK1, GUCA2B, INSC, SERPINB5, UGT2A3, KRT6B, CES2, MMP10, SLC51A, CKB, SACS, A1CF, TCN1, RHOH, DUOX2, SLC26A2, FDCSP, OTC, DUSP4, TEX11

Column: Table_3.xlsx-Sheet1-Gene
Caption: genes, and in total, 65 DEGs were identified as listed in Figure 3E and **Supplementary Table 3**  Click here for additional data file
Genes (65): HEPACAM2, TCN1, DUOX2, HMGCS2, TNC, CXCL13, SERPINB5, CXCL3, CWH43, CHP2, CA4, KRT6B, CA2, KLK10, GUCA2B, S100A12, TNIP3, LAX1, MMP7, SERPINB3, IL33, ANXA1, GUCA2A, FDCSP, S100A8, MZB1, MMP9, MS4A12, ABCG2, MMP12, SLC26A2, MS4A1, C4BPB, CKB, CLCA1, SRD5A3, NXPE4, PLAU, PRRX1, MMP10, MME, MT1M, SERPINB7, CHI3L1, CDH3, REG1A, CHI3L2, SLC6A14, SELL, DUOXA2, SLC16A4, MMP3, DHRS11, IL13RA2, CXCL1, SERPINB4, GJA1, ADH1C, C4BPA, GREM1, PCK1, TIMP1, S100A9, CA1, GBA3
